Paper: PMC8962947
Gene lists read by software from the paper's tables and supplementary files (Rummagene). Names were converted to human gene symbols, whatever the organism studied; row order is not kept.

Column: Table_2.xlsx-Human-Antigen
Caption: cell phenotyping panels for rhesus and cynomolgus macaque, African green monkey, and human ( **Table S2**)  CyTOF Panel. Sheet 1-3: Extracellular antibody, clone, label, and staining concentrations for humans (sheet 1), macaques (sheet 2), AGMs (sheet 3), and mice (sheet 4). Sheet 5: Signaling and other post-permeabilization antibodies. *At time of rehydration, surface cocktail was supplemented with 8.64 µl of CD4 #201 (OKT4) per 12 LyoSpheres to increase signal  Click here for additional data file
Genes (13): CCR7, CD14, CD19, CD33, CD7, CD8A, GYPA, IL3RA, ITGB3, KLRB1, NCAM1, PTPRC, THBD

Column: Table_1.docx-0-Antibody
Caption: the intensity of the corresponding isotype control for the same species and population ( **Table S1**)  Summary of cell type-specific cross-reactivity. Clones were considered reactive if at least 10 percent of cells had a signal greater than the signal of the 95th percentile of corresponding isotype control or if they were manually classified as positive. Presence of letter in column indicates reactive staining detected in that cell population, absence of letter indicates clone is unreactive in that cell population. B, B cells; T, T cells; N, CD7+ NK cells; M, CD7- monocytes and dendritic cells; G, granulocytes,?: inconclusive, insufficient number of cells acquired for a given population to make a clear assessment. Two of each non-human primate species and one human were assayed  Click here for additional data file
Genes (223): ABCB1, ABCG2, ACE, ACKR3, ADAM10, ALCAM, ALPL, ANPEP, ATP1B3, B3GAT1, BST2, BTLA, C5AR1, C5AR2, CCR10, CCR3, CCR5, CCR6, CCR7, CD101, CD109, CD14, CD163, CD164, CD180, CD19, CD2, CD200, CD200R1, CD207, CD209, CD22, CD226, CD24, CD244, CD27, CD274, CD276, CD28, CD33, CD34, CD36, CD38, CD4, CD40, CD40LG, CD44, CD46, CD47, CD48, CD5, CD52, CD53, CD55, CD58, CD59, CD6, CD63, CD69, CD7, CD70, CD74, CD80, CD81, CD82, CD83, CD84, CD86, CD9, CD93, CD96, CD99, CDCP1, CDH1, CDH2, CDH5, CEACAM8, CLEC10A, CLEC12A, CLEC4C, CLEC9A, CR1, CR2, CRLF2, CRTAM, CSF1R, CSF2RA, CSF2RB, CSF3R, CTLA4, CX3CR1, CXCR1, CXCR3, CXCR4, DLL1, DLL4, DPP4, EGFR, ENPP3, ENTPD1, ERBB2, FAS, FASLG, FCAMR, FCAR, FCER2, FCGR1A, FCRL5, FGFR4, FLT3, FOLH1, FUT4, FZD4, HAVCR2, HLA-E, HLA-G, ICAM1, ICAM2, ICAM3, ICOS, ICOSLG, IFNGR1, IFNLR1, IGF1R, IGLL1, IL10RA, IL15RA, IL18R1, IL21R, IL2RB, IL2RG, IL3RA, IL4R, IL6R, IL7R, IL9R, INSR, ITGA1, ITGA2B, ITGA5, ITGA6, ITGAE, ITGAV, ITGB1, ITGB2, ITGB3, ITGB4, KIT, KLRB1, KLRD1, KLRF1, KLRK1, LAMP1, LILRA5, LY9, MCAM, MME, MRC1, MSC, NCAM1, NCR1, NCR2, NCR3, NECTIN1, NECTIN2, NGFR, NPC1, NRP1, NT5E, PDCD1, PDCD1LG2, PECAM1, PLAUR, PTGDR2, PTPRC, PTPRJ, PVR, SDC1, SELE, SELL, SELP, SELPLG, SEMA4D, SEMA7A, SIGLEC1, SIGLEC5, SIGLEC7, SIRPB1, SIRPG, SLAMF1, SLAMF6, SLAMF7, SPN, SUSD2, TFRC, THBD, THY1, TLR10, TLR2, TLR4, TLR6, TNFRSF10A, TNFRSF10B, TNFRSF10C, TNFRSF12A, TNFRSF13B, TNFRSF13C, TNFRSF14, TNFRSF18, TNFRSF25, TNFRSF4, TNFRSF8, TNFRSF9, TNFSF10, TNFSF11, TNFSF13B, TNFSF14, TNFSF4, TREM1, TREML2, TSPAN7, VCAM1, VPREB1
